Paper: PMC4132184
Gene lists read by software from the paper's tables and supplementary files (Rummagene). Names were converted to human gene symbols, whatever the organism studied; row order is not kept.

Column: 1555.nxml--H_sapiens
Caption: of these orthologs have been identified in mass spectrometric analyses of native human spliceosomes (**Table 3**)  Homologs of CACN-1−interacting proteins associate with the late spliceosomeGene NameCACTINBUD31PRPF8XAB2LY6DDHX8CDC40ISY1RPS27ASNRPA1CRNKL1PRPF19RBM22SNW1RPL27ASNRPESRRM2MAPREICXorf56AQREFTUD2
Genes (19): AQR, BUD31, CDC40, CRNKL1, DHX8, EFTUD2, ISY1, LY6D, PRPF19, PRPF8, RBM22, RPL27A, RPS27A, SNRPA1, SNRPE, SNW1, SRRM2, STEEP1, XAB2

Column: 1555.nxml--Unnamed_2
Genes (20): AQR, BUD31, CACTIN, CDC40, CRNKL1, DHX8, EFTUD2, ISY1, LY6D, PRPF19, PRPF8, RBM22, RPL27A, RPS27A, SNRPA1, SNRPE, SNW1, SRRM2, STEEP1, XAB2
